Paper: PMC7363158
Gene lists read by software from the paper's tables and supplementary files (Rummagene). Names were converted to human gene symbols, whatever the organism studied; row order is not kept.

Column: v1.xml-Table_1-Gene
Genes (13): AR ATM BRCA1 BRCA2 CDK2 ETV6 MLH1 MYC NCOA2 NKX3-1 PTEN RB1 TP53
